Source: Rummagene, which extracts columns of genes from supplementary tables. Genes are given as human symbols even where the study used another organism, and not in the table's order.

Genes (7): FGF10, FGF14, FGF1, FGF9, FGFR2, FGFR1, FGF7
Column: v1.xml-Table_1-Gene

Genes (7): FGF14, FGFR2, FGF23, FGF5, FGF1, FGF2, FGFR4
Column: v1.xml-Table_3-Gene

Paper: PMC4437198
